Paper: PMC3095604
Gene lists read by software from the paper's tables and supplementary files (Rummagene). Names were converted to human gene symbols, whatever the organism studied; row order is not kept.

Column: pone.0019651.s002.doc-0-Unnamed_0
Caption: (Applied Biosystems Life Technologies, Carlsbad USA). Forward and reverse primers used are shown in **Table S1**  Primers used for the RT-qPCR.(DOC)  Click here for additional data file
Genes (10): LRP1 CCL5 IRF1 NFKBIA IER3 IL32 ACTB IL11 CCR7 CCL2

Column: pone.0019651.s003.doc-0-Gene
Caption: 109 genes, the expression of which was significantly altered by PL (Table 3), TNF (**Table S2**)  List of genes transcriptionally altered by TNF.(DOC)  Click here for additional data file
Genes (178): NEBL CDC42BPA PTMS CACNA2D2 H3C10 CCL7 KCMF1 VEGFC FGF4 ABCA8 KCNMA1 HSF2 NDUFA11 HNRNPC KRT25 GPR83 MT1X USP3 GBP5 TRPM4 SUPT7L ARHGAP1 CPNE3 RAB13 EHD1 SELENOM HSF1 CARD10 TKT LAMB3 MT1A GLB1 FPR1 GPR26 TEX101 CFP SAE1 TAP1 RHOT2 TMSB4X TNFSF10 IL13 JPT1 IGSF8 CFH TPM1 LRRC7 LMNA RAB5A PTPRF CD74 PPP3CC VKORC1 ISG15 ESYT1 NOTCH3 VPS13C GBP2 LAP3 LRP1 CASP5 RHOT1 CXCL8 ACAT2 ZNF25 GRPEL1 KCNK6 KCNJ8 C1QTNF1 MMP25 CA11 CNDP2 SLC9A9 RASGEF1C CYP2S1 KRT7 DDR2 RGS10 PAFAH1B3 CXCL10 GPA33 APOL3 LRPAP1 LGMN B4GALT5 NAGK ARHGEF9 HSPB1 ICAM1 CRYM MFNG EDA2R DNASE1L3 SERPINB2 BAG5 CDC20 NFKB2 ADAM28 MAFF XBP1 DGCR6L CCL11 TRADD DNAJB9 F8A1 FTMT ABI3BP PICALM MYNN VCAM1 SPCS3 REXO2 TSPAN5 PPARG MARK1 TRIM24 ANTXR2 SLC38A1 CUL3 DIDO1 PARP12 RNF19B IFI30 IL11 HPCAL1 IGFBP6 ENO2 IL32 SNX7 IDO1 NT5E AKR1B1 BLVRA OAS1 SDC1 CALB2 SMARCC2 TNFSF13B COXFA4L3 DYNC1H1 CCL2 HIPK2 IFI35 TAPBP RHBDF2 CLDN1 OTOF ETFB SKP1 TECR RNF5 SLC38A5 DYSF MT1F SLC2A5 PCDHB6 CXXC5 SNRK HACD1 CCL18 UCP2 CCR7 NRP2 CPT1C CNN1 TREM1 LGI4 SNTA1 TMEM97 CAV1 SSR3 ATP6V0E1 NDUFC1 CHKA PDZRN3 INHBA CD44 ATF4
